Paper: PMC4278897
Gene lists read by software from the paper's tables and supplementary files (Rummagene). Names were converted to human gene symbols, whatever the organism studied; row order is not kept.

Column: pone.0115421.s004.docx-0-Gene_name
Caption: examples, as well as quality control and validation of the antibodies are displayed in **S1 Table**  Details on antibodies used in immunohistochemically stained examples in Figs. 3 – 4 and Supplementary Figs. 1 – 3 , including information on antibody validation. (DOCX)  Click here for additional data file
Genes (43): AMY2A, AQP12A, AQP8, BHLHA15, CBS, CEL, CELA3B, CFC1, CFTR, CLDN10, CPA1, CPB1, CTRL, DPEP1, ERP27, GAD2, GATM, GCG, GNMT, GP2, IAPP, INS, NKX6-1, NPTX2, PAX6, PDIA2, PLA2G1B, PNLIP, PPY, PRSS1, PTPRN, RBPJL, REG1A, RGS9, SCG5, SCGN, SFRP5, SHISAL2B, SLC38A5, SLC4A4, SPINK1, SST, SYCN

Column: pone.0115421.s006.docx-0-Gene_name
Caption: as enriched in the isolates that were not enriched in the whole pancreas samples (**S3 Table**)  List of 53 genes enriched in isolated islets or exocrine preparations. (DOCX)  Click here for additional data file
Genes (52): ABCC8, ADCYAP1, C2CD4A, CABP7, CFC1, CFC1B, CIROZ, CNGA3, CRYBA2, GAD2, GCK, GHSR, GJD2, GLP1R, GLRA1, GPR119, HMGCLL1, IL11, INSM1, ITGA2, KCNG3, KCNJ6, KCNK16, KRTAP2-3, LAMC2, LMO1, LOXL4, LRRC10B, MAFA, MMP1, MYO3A, NEUROD1, NKX6-1, NPTX2, OLIG3, PAX6, PCSK1, PCSK2, PTPRN, REG1B, REG3G, RGS9, SCG5, SCGN, SERPINA3, SIX3, SLC38A8, SRXN1, SST, SVOP, TXNRD1, UCN3

Column: pone.0115421.s005.docx-0-Gene_name
Caption: as elevated in pancreas as compared with other organs. The 146 pancreas elevated genes (**S2 Table**)  List of 146 genes elevated in pancreas. (DOCX)  Click here for additional data file
Genes (137): ABCC8, ADARB2, ALDH1L2, AMY1C, AMY2A, AMY2B, ANKRD62, AQP12A, AQP12B, AQP8, ARSL, BCAT1, BHLHA15, BRSK2, C2CD4B, CABP7, CAMK2N2, CBS, CCDC198, CCKBR, CEL, CELA1, CELA2A, CELA2B, CELA3A, CELA3B, CFC1, CFC1B, CFTR, CHAC1, CIROZ, CLDN10, CLDN9, CLPS, CLPSL1, CLPSL2, CNPY1, COCH, CPA1, CPA2, CPB1, CTRB1, CTRB2, CTRC, CTRL, CUZD1, DNASE1, DPEP1, EGF, ERICH5, ERP27, ERRFI1, FBXW12, FFAR1, FGL1, FOXA3, FUT1, FXYD2, G6PC2, GATM, GCG, GJD2, GLP1R, GNMT, GP2, GPHA2, GPR119, GPR150, GRPR, GUCA1C, HNF1A, HOMER2, IAPP, IL22RA1, INS, INSM1, KCNK16, KIRREL2, KLK1, LEFTY1, LHB, LHFPL5, MATN4, MYCL, MYLK2, NEUROD1, NGB, NKX6-1, NPHS1, NR5A2, NRG4, NUPR1, ONECUT1, PAK3, PAX6, PDIA2, PKHD1, PLA2G1B, PM20D1, PNLIP, PNLIPRP1, POMC, POU6F2, PPY, PRSS1, PRSS3, PTF1A, PTPRN, RBPJL, REG1A, REG1B, REG3G, SARDH, SCGB1C1, SCGB2B2, SCGN, SCTR, SERPINI2, SFRP5, SHISAL2B, SLC17A4, SLC30A2, SLC30A8, SLC38A5, SLC39A5, SLC4A4, SPACA3, SPAG4, SPINK1, SPSB4, SYBU, SYCN, TEX11, TMED6, TMEM52, TRPV6, VTCN1

Column: pone.0115421.pdf-1-GCG
Genes (12): CFC1, GAD2, IAPP, NKX6-1, NPTX2, PAX6, PPY, PTPRN, SCG5, SCGN, SHISAL2B, SST
